Gene lists read by software from the paper's tables and supplementary files (Rummagene). Names were converted to human gene symbols, whatever the organism studied; row order is not kept.

Genes (966): ABL1, ABL2, ACACB, ACE, ACKR1, ACKR3, ACKR4, ACP5, ACTA2, ACTG2, ACVR1, ACVR1B, ACVR2A, ACVRL1, ADGRA2, ADGRA3, ADGRE5, ADGRF1, ADGRF3, ADGRF5, ADGRG1, ADGRG3, ADGRG5, ADGRG6, ADGRL1, ADGRL2, ADGRL4, ADGRV1, ADIPOQ, ADM2, AGR2, AHI1, AHR, AIF1, AKT1, ALCAM, ALOX5AP, ANGPT1, ANGPT2, ANGPTL1, ANKRD1, ANKRD42, ANXA1, ANXA2, ANXA4, APC, APOA1, APOC1, APOD, APOE, APP, AQP3, AR, AREG, ARF1, ARG1, ARHGDIB, ARID5B, ATF3, ATG12, ATG5, ATM, ATP5F1B, ATP5F1E, ATR, AXL, AZGP1, B2M, B3GNT7, BAG3, BASP1, BAX, BBLN, BCL2, BCL2L1, BECN1, BEST1, BGN, BID, BIRC3, BIRC5, BLK, BMP1, BMP2, BMP3, BMP4, BMP5, BMP7, BMPR1A, BMPR2, BRAF, BRCA1, BST1, BST2, BTF3, BTG1, BTK, C11orf96, C1QA, C1QB, C1QC, C5AR2, CACNA1C, CALB1, CALD1, CALM1, CALM2, CALM3, CAMP, CASP3, CASP8, CASR, CAV1, CCDC80, CCL11, CCL15, CCL17, CCL19, CCL2, CCL20, CCL21, CCL22, CCL26, CCL28, CCL3, CCL4, CCL5, CCL8, CCND1, CCR1, CCR10, CCR2, CCR5, CCR7, CCRL2, CD14, CD163, CD164, CD19, CD2, CD200R1, CD209, CD22, CD24, CD244, CD27, CD274, CD276, CD28, CD300A, CD33, CD34, CD36, CD37, CD38, CD3D, CD3E, CD3G, CD4, CD40, CD40LG, CD44, CD47, CD48, CD52, CD53, CD55, CD58, CD5L, CD6, CD63, CD68, CD69, CD70, CD74, CD79A, CD80, CD81, CD83, CD84, CD86, CD8A, CD8B, CD9, CD93, CDH1, CDH11, CDH19, CDH5, CDKN1A, CDKN3, CEACAM1, CEACAM7, CELSR1, CELSR2, CENPF, CFD, CFLAR, CHEK1, CHEK2, CHI3L1, CIDEA, CIITA, CLCF1, CLDN4, CLEC10A, CLEC12A, CLEC14A, CLEC1A, CLEC2D, CLEC4A, CLEC4D, CLEC4E, CLEC5A, CLEC7A, CLOCK, CLU, CMKLR1, CNTFR, COL11A1, COL12A1, COL14A1, COL15A1, COL16A1, COL17A1, COL18A1, COL1A1, COL1A2, COL27A1, COL3A1, COL4A1, COL4A2, COL4A5, COL5A1, COL5A2, COL5A3, COL6A1, COL6A2, COL6A3, COL8A1, COL9A2, COL9A3, CORO1B, COTL1, COX4I2, COXFA4L2, CPA3, CPB1, CRIP1, CRP, CRYAB, CSF1, CSF1R, CSF2, CSF2RA, CSF2RB, CSF3, CSF3R, CSHL1, CSK, CSPG4, CST7, CSTB, CTLA4, CTNNB1, CTSD, CTSG, CTSW, CUZD1, CX3CL1, CX3CR1, CXCL1, CXCL10, CXCL12, CXCL13, CXCL14, CXCL16, CXCL17, CXCL2, CXCL3, CXCL5, CXCL9, CXCR1, CXCR3, CXCR4, CXCR5, CXCR6, CYP1B1, CYP2U1, CYSTM1, DCN, DDC, DDIT3, DDR1, DDR2, DHRS2, DLL1, DLL4, DMBT1, DNMT1, DNMT3A, DPP4, DPT, DST, DUSP1, DUSP2, DUSP4, DUSP5, DUSP6, EFNA1, EFNA4, EFNA5, EFNB1, EFNB2, EGF, EGFR, EIF5A, ELANE, EMP3, ENG, ENO1, ENTPD1, EOMES, EPCAM, EPHA2, EPHA3, EPHA4, EPHA7, EPHB2, EPHB3, EPHB4, EPHB6, EPOR, ERBB2, ERBB3, ESAM, ESR1, ETS1, ETV4, ETV5, EZH2, EZR, FABP4, FABP5, FAP, FAS, FASLG, FASN, FAU, FCER1G, FCGBP, FCGR3A, FCRLA, FES, FFAR2, FFAR3, FFAR4, FGF1, FGF12, FGF13, FGF18, FGF2, FGF7, FGF9, FGFR1, FGFR2, FGFR3, FGG, FGR, FHIT, FKBP11, FKBP5, FLT1, FLT3LG, FN1, FOS, FOXF1, FOXP3, FPR1, FRMD8, FYB1, FYN, FZD1, FZD3, FZD4, FZD5, FZD6, FZD7, FZD8, G0S2, G6PD, GADD45B, GAS6, GATA3, GC, GCG, GDF15, GLUD1, GLUL, GPBAR1, GPER1, GPNMB, GPR183, GPX1, GPX3, GSK3B, GSN, GSTP1, GZMA, GZMB, GZMH, GZMK, H2AZ1, HAVCR2, HBA1, HBB, HCAR2, HCK, HCST, HDAC1, HDAC11, HDAC3, HDAC4, HDAC5, HEXB, HEY1, HGF, HIF1A, HILPDA, HLA-C, HMGB2, HMGCS1, HPGDS, HSD17B2, HSP90AA1, HSP90AB1, HSP90B1, HSPA1A, HSPA1B, HSPB1, HSPG2, HTT, IAPP, ICA1, ICAM1, ICAM2, ICOS, ICOSLG, IDO1, IER3, IFI27, IFI44L, IFIH1, IFIT1, IFIT3, IFITM1, IFITM2, IFITM3, IFNAR1, IFNAR2, IFNG, IFNGR1, IFNGR2, IGF1, IGF1R, IGF2, IGF2R, IGFBP3, IGFBP5, IGFBP6, IGFBP7, IKZF3, IL10, IL10RA, IL10RB, IL11, IL11RA, IL12A, IL12B, IL12RB1, IL12RB2, IL13RA1, IL15, IL15RA, IL16, IL17A, IL17B, IL17D, IL17RA, IL17RB, IL17RE, IL18, IL18R1, IL1A, IL1B, IL1R1, IL1R2, IL1RAP, IL1RN, IL2, IL20, IL20RA, IL22RA1, IL23A, IL24, IL27RA, IL2RA, IL2RB, IL2RG, IL33, IL33R, IL34, IL36G, IL3RA, IL4R, IL6, IL6R, IL6ST, IL7, IL7R, INHA, INHBA, INHBB, INS, INSIG1, INSR, IRF3, IRF4, ISG15, ITGA1, ITGA2, ITGA3, ITGA5, ITGA6, ITGA8, ITGA9, ITGAE, ITGAL, ITGAM, ITGAV, ITGAX, ITGB1, ITGB2, ITGB4, ITGB5, ITGB6, ITGB8, ITK, ITM2A, ITM2B, JAG1, JAK1, JAK2, JCHAIN, JUN, JUNB, KDR, KIT, KITLG, KLF2, KLRB1, KLRK1, KRAS, KRT1, KRT10, KRT13, KRT14, KRT15, KRT16, KRT17, KRT18, KRT19, KRT20, KRT23, KRT4, KRT6A, KRT6B, KRT7, KRT8, KRT80, KRT86, LAG3, LAIR1, LAMA4, LAMP2, LAMP3, LCN2, LDB2, LDHA, LDLR, LEFTY1, LEP, LGALS1, LGALS3, LGALS3BP, LGALS9, LGR5, LIF, LIFR, LMNA, LMTK1, LPAR5, LTB, LTBR, LTF, LUM, LY6D, LY75, LYN, LYVE1, LYZ, MAF, MAML2, MAP1LC3B, MAP2K1, MAPK13, MAPK14, MARCKSL1, MARCO, MB, MECOM, MERTK, MET, MFAP5, MGP, MIF, MKI67, MLH1, MMP1, MMP12, MMP14, MMP19, MMP2, MMP7, MMP9, MPO, MRC1, MRC2, MS4A1, MS4A4A, MS4A6A, MSH2, MSMB, MSR1, MST1R, MT1X, MT2A, MTHFD1L, MTOR, MUC1, MX1, MXRA8, MYC, MYH11, MYH6, MYL12A, MYL12B, MYL4, MYL7, MYL9, MZB1, MZT2A, NACA, NANOG, NCAM1, NCR1, NDRG1, NELL2, NFKB1, NFKBIA, NGFR, NKG7, NLRC4, NLRC5, NLRP1, NLRP2, NLRP3, NOD2, NOSIP, NOTCH1, NOTCH2, NOTCH3, NPPC, NPR1, NPR2, NPR3, NR1H2, NR1H3, NR2F2, NR3C1, NRG1, NRXN1, NRXN3, NT5C3A, NTRK2, NUPR1, NUSAP1, OAS1, OAS2, OAS3, OASL, OLFM4, OLR1, OSM, OSMR, P2RX5, PARP1, PCNA, PDCD1, PDCD1LG2, PDGFA, PDGFB, PDGFC, PDGFD, PDGFRA, PDGFRB, PDS5A, PECAM1, PF4, PFN1, PGF, PGK1, PGR, PHLDA2, PIGR, PLAC8, PLAC9, PLCG1, PLD3, PLEKHG2, PNOC, POU5F1, PPARA, PPARD, PPARG, PPIA, PRF1, PROX1, PRSS2, PRTN3, PSAP, PSCA, PSD3, PTEN, PTGDR2, PTGDS, PTGER4, PTGES, PTGES2, PTGES3, PTGIS, PTGS1, PTGS2, PTK2, PTK6, PTPRC, PTPRCAP, PTTG1, PXDN, QRFPR, RAC1, RAC2, RACK1, RAG1, RAMP1, RAMP2, RAMP3, RARA, RARB, RARG, RARRES1, RARRES2, RB1, RBM47, RBPJ, REG1A, RELA, RELT, RGCC, RGS1, RGS2, RGS5, RIGI, RNF43, ROR1, RORA, RSPO3, RUNX3, RXRA, RXRB, RYK, RYR2, S100A10, S100A2, S100A4, S100A6, S100A8, S100A9, S100B, SAT1, SCG5, SCGB3A1, SEC23A, SEC61G, SELENOP, SELL, SELPLG, SERPINA1, SERPINA3, SERPINB5, SERPINH1, SFN, SH3BGRL3, SIGIRR, SLA, SLC2A1, SLC40A1, SLPI, SMAD2, SMAD3, SMAD4, SMARCB1, SMO, SNAI1, SNAI2, SOD1, SOD2, SORBS1, SOSTDC1, SOX2, SOX4, SOX9, SPARCL1, SPINK1, SPOCK2, SPP1, SPRY2, SPRY4, SQLE, SQSTM1, SRC, SREBF1, SRGN, SRSF2, SST, ST6GAL1, STAT1, STAT3, STAT4, STAT5A, STAT5B, STAT6, STMN1, SYK, TACSTD2, TAGLN, TAP1, TAP2, TBX21, TCAP, TCF7, TCL1A, TEK, TERT, TFEB, TGFB1, TGFB2, TGFB3, TGFBI, TGFBR1, TGFBR2, THBS1, THBS2, THSD4, TIE1, TIGIT, TIMP1, TLR1, TLR2, TLR3, TLR4, TLR5, TLR7, TLR8, TM4SF1, TNF, TNFAIP6, TNFRSF10B, TNFRSF10D, TNFRSF11A, TNFRSF11B, TNFRSF12A, TNFRSF13B, TNFRSF14, TNFRSF17, TNFRSF18, TNFRSF19, TNFRSF1A, TNFRSF1B, TNFRSF21, TNFRSF4, TNFRSF9, TNFSF10, TNFSF12, TNFSF13B, TNFSF14, TNFSF15, TNFSF4, TNFSF8, TNFSF9, TNNC1, TNXB, TOP2A, TOX, TP53, TPI1, TPM1, TPM2, TPSAB1, TPSB2, TPT1, TRMT5, TSC22D1, TSHZ2, TTN, TTR, TUBB, TUBB4B, TWIST1, TWIST2, TXK, TYK2, TYMS, TYROBP, UBA52, UBE2C, UPK3A, VCAM1, VCAN, VEGFA, VEGFB, VEGFC, VEGFD, VHL, VIM, VPREB3, VSIR, VTN, VWA1, VWF, WIF1, WNT10B, WNT11, WNT3, WNT5A, WNT5B, WNT7A, WNT7B, WNT9A, XBP1, XCL1, XKR4, YBX3, YES1, ZBTB16, ZFP36
Column: mmc4.xlsx-Sheet1-Unnamed_1

Paper: PMC12719750
